Paper: PMC8350314
Gene lists read by software from the paper's tables and supplementary files (Rummagene). Names were converted to human gene symbols, whatever the organism studied; row order is not kept.

Column: mmc1.docx-27-READ_ALOUD_EACH_STORY_SUBSEQUENT_QUESTIONs_AND_RESPONSE_CODES_NAMES_SHOULD_BE_ADOPTED_TO_LOCAL_CONTEXT_AND_BE_MALE_FEMALE_DEPENDING_ON_THE_SEX_OF_THE_RESPONDENT_1
Caption: Supplementary Data 1
Genes (5): C3, C2, C4A, DIO3, DIO2
